Paper: PMC6687436
Gene lists read by software from the paper's tables and supplementary files (Rummagene). Names were converted to human gene symbols, whatever the organism studied; row order is not kept.

Column: main.nxml--Gene
Caption: reduced enzymatic activity [5]. Cytogenic location and genetic anomalies of PCOS is depicted in **Table 2**  Cytogenic location and anomalies found in genes associated with PCOSARFSHRFTOCAPN10CYPA1ACYP11A1CYP17A1CYP1A1CYP21A2CYP3A7CYP19A1
Genes (10): CYP19A1, CYP1A1, CYP21A2, AR, FSHR, FTO, CYP11A1, CYP3A7, CAPN10, CYP17A1
